Gene lists read by software from the paper's tables and supplementary files (Rummagene). Names were converted to human gene symbols, whatever the organism studied; row order is not kept.

Genes (16): BIK, BAX, HRK, BCL2L1, PMAIP1, BMF, BCL2, BID, BCL2L11, BBC3, BAD, BAK1, BCL2L2, BCL2A1, MCL1, BOK
Column: CDI2013-701305.nxml--Approved_symbol
Caption: groups of proteins, sharing sequence homology in their BCL2 homology (BH) domains (Figure 2, **Table 1**)  Approved Hugo gene nomenclature of the BCL2 familyBCL2BCL2L1BCL2L2MCL1BCL2A1BAXBOKBAK1BADBIDBCL2L11BMFBIKHRKPMAIP1BBC3

Paper: PMC3674653
